Paper: PMC8630779
Gene lists read by software from the paper's tables and supplementary files (Rummagene). Names were converted to human gene symbols, whatever the organism studied; row order is not kept.

Column: NIHMS1757901-supplement-3.xlsx-top_FDR10_any_region_Fig_1c-Unnamed_0
Caption: tumors (focusing on the 12 most represented cancer types). See also Figures S1 and **S2**
Genes (627): A2M AANAT AASDH ABCA12 ABCB1 ACADSB ACCSL ACER1 ACMSD ACR ACSBG2 ACTL8 ACTN1 ACVR1C ADAM11 ADCK2 AEBP2 AICDA AK5 AKR1C1 ALG5 ALK ALX1 ANGPT1 ANKRD33 AP1M2 AP1S2 APOL5 ARFGEF1 ARHGAP36 ARHGEF17 ARL2 ARL3 ARV1 ASB2 ASCL4 ASH2L ASZ1 ATP2B3 ATP2B4 ATP5F1B ATP5F1D ATP5MC1 AWAT2 BAG2 BAG4 BAP1 BARX2 BCL2 BCL2L14 BEST3 BLTP3B BMPER BMPR1B BOLL BPI BRF2 BRMS1 BRS3 C11orf16 C11orf58 C16orf90 C19orf38 C1QL4 C1QTNF8 C1orf146 CA10 CA12 CABCOCO1 CACNA1A CACNG2 CAGE1 CAND1 CAPN13 CASC3 CCDC18 CCDC59 CCDC62 CCDC63 CCDC73 CCL27 CCND1 CCNE1 CCT2 CDC6 CDCP2 CDK12 CDK16 CDK4 CDKN1B CDKN2A CDX4 CELA3B CETN1 CGB2 CGB3 CHCHD3 CHD5 CHM CHRNA7 CHST7 CIMIP1 CIMIP2A CLCA2 CLDN17 CLEC18C CLNS1A CLRN1 CNOT2 CNTN1 COL6A5 COQ5 CRB1 CRISP3 CRX CRYGA CRYGB CRYGC CRYGD CSMD1 CSMD2 CST4 CTDP1 CTNNA1 CTNNA3 CTXN3 CUBN CUL1 CWF19L1 CYP24A1 DAOA DAZAP1 DBF4B DCAF4L1 DCAF4L2 DCAF8L2 DCTN2 DEFB115 DEFB134 DEFB135 DEFB136 DGKB DLX4 DMRTA1 DMRTC2 DPF1 DRC8 DSC3 DSCAM DUSP21 DYDC2 DYNC1I1 DYNC1I2 ECE2 EFCAB6 EIF3H ELFN1 ELMOD1 EPB41L4A ERBB2 ERLIN2 ERMN ESCO1 EYA1 FAF1 FAM171A2 FAM24A FAM43B FAM50A FANCB FBN2 FBXO47 FCAMR FGF10 FGF9 FHDC1 FLNB FMN2 FOXJ1 FOXJ3 FRMD3 FRMPD1 FSD2 FTSJ3 FZD9 GABRA6 GABRP GABRR3 GALNT1 GALNT13 GAPDHS GBX2 GCM1 GCNT7 GDNF GDPD4 GFRA3 GH2 GJC1 GML GNAT3 GNG12 GNGT2 GNRH2 GOLGA6B GOT1L1 GPATCH3 GPM6B GPR141 GPR149 GPR152 GPR55 GRB7 GRID2 GRIK4 GRIK5 GRM1 GSDMB GSTA5 GSTM3 GTF2B GTF3A GUCY2D H1-3 H2AC11 H2BW1 HAND1 HDX HELB HGSNAT HMGN2 HMX1 HORMAD1 HROB HSF2BP HTR2C HYAL4 HYI IDI1 IDI2 IFNA10 IFNA16 IFNA21 IFNA6 IFNA7 IFNW1 IFT172 IFT74 IGF1R IGF2 IGFL2 IGHMBP2 IGSF5 IHO1 IL26 IMPG2 INO80C INS INSL4 INSM2 INTS4 IQCC IQCF3 IQCF6 IQCH IRAK2 IRS4 IRX6 ISL2 ITM2B IVNS1ABP IZUMO1 KANK4 KCNB2 KCNC2 KCNMB2 KCNMB4 KCNS2 KCNT1 KCTD21 KCTD9 KDM6A KIF18B KIF2B KIF4B KRAS KRT24 KRT27 KRT33A KRT34 KRT37 KRTAP13-3 KRTAP19-2 KRTAP19-8 LAMA5 LAMP2 LDOC1 LEMD3 LENEP LGALS13 LGI3 LHFPL4 LMAN1L LMX1A LPIN1 LRATD2 LRFN5 LRP1B LRRC10 LSM1 LUZP1 LUZP2 LY6K LYLDT1 MAGEA10 MAGEB5 MAP1LC3A MAP2K4 MAP4K4 MARCHF7 MARS1 MBD3L5 MCF2L2 MCHR2 MCOLN2 MDM2 MDM4 MED1 MED14 MED24 MED27 METAP2 MINPP1 MMP20 MND1 MOGAT1 MORF4L2 MPL MRAP MRPL2 MSC MSL1 MTAP MTBP MTFMT MTRES1 MYBL1 MYC MYCN MYF5 MYH13 MYO7A NFIX NISCH NKAPL NKX2-4 NLRP7 NR4A1 NR5A1 NRG1 NRXN2 NTSR1 NUDT11 NUP107 OPRL1 OR10K1 OR10R2 OR13C4 OR13F1 OR1E1 OR1E2 OR1M1 OR1Q1 OR2A12 OR2AP1 OR2AT4 OR4D10 OR4D11 OR4D6 OR4D9 OR4K5 OR4N5 OR4P4 OR56A3 OR5A1 OR5AC2 OR5B21 OR5K1 OR6C1 OR6C3 OR6C6 OR6C65 OR6C68 OR6C75 OR6N1 OR7A10 OR7A17 OR7G1 OR7G2 OR9I1 OR9K2 OR9Q2 OSM OTOP1 PAPOLB PATE3 PATE4 PCP4L1 PDC PDE4B PDE6A PDE7B PDSS2 PGAP3 PHF11 PHF3 PHOX2B PIBF1 PLAG1 PLEKHA8 PLEKHG2 PLEKHM3 PLPBP PNOC PNPLA7 POLE2 POLR1D POU1F1 PPA1 PPAN-P2RY11 PPARGC1B PPEF2 PPFIA1 PPIAL4G PPIE PPM1D PRDM14 PRDM7 PRDX1 PRKACB PRR23B PRR23C PRTN3 PSKH2 PSMC2 PSMC5 PSMD3 PTEN PWWP3A PYDC1 QKI QPRT RAB28 RALA RAP1B RAP1GDS1 RARA RBM20 RBM38 RBPJL RELN RET RGS18 RHAG RIPPLY2 RIT2 RLIG1 RNF121 RNF139 ROPN1B ROS1 RPL19 RPL23 RPP38 RSPO2 RSPO3 RSPO4 RTP2 RUNDC3A RXFP3 SAG SAMD5 SAXO6 SCAND1 SCRT2 SDF2 SEC16A SEMG1 SERP2 SEZ6L SGCZ SGSM1 SHF SIRT4 SIVA1 SKIC8 SLC10A3 SLC12A3 SLC12A7 SLC20A2 SLC24A2 SLC26A2 SLC26A9 SLC2A11 SLC30A8 SLC35E3 SLC36A4 SLC38A11 SLC45A3 SLC5A4 SLC6A3 SLC7A13 SLC9A1 SMARCD2 SMTNL1 SNCB SND1 SNF8 SNRNP48 SNTB1 SNX3 SOX10 SOX5 SPANXB1 SPANXN3 SPATA16 SPEM2 SPINK14 SPRED1 SRD5A1 SRP72 SS18L1 ST8SIA5 STAC2 STARD3 STARD8 STK11 STK24 STX16 STX1B SULT1E1 SUPT5H SVIL SYCN SYN3 TACO1 TAF9B TAFA4 TAMALIN TAS1R1 TBC1D15 TBC1D30 TBL1X TCAP TEKT3 TENT5B TERT TES TEX101 TEX14 TEX47 TGM6 THAP2 THRA TLX2 TMC4 TMEFF1 TMEM160 TMF1 TMPRSS7 TNKS TNR TOE1 TOP2A TPH2 TPRG1L TPRX1 TRHDE TRHR TRIM36 TRIM60 TRIM64C TRPM5 TSC22D1 TSFM TSPYL6 TTLL10 TUBB1 TXNRD3 TYR UBE2B UBE2V1 UBL4A UNC119 USP24 USP35 USP50 UTP20 UTP23 UTRN VIT VN1R2 VPS4A VSTM2B VSX2 WDR88 WIPF2 WNT1 WNT6 WNT9B ZC3H11D ZCCHC7 ZFC3H1 ZFP62 ZFP69 ZFPM1 ZHX1 ZNF143 ZNF217 ZNF226 ZNF559 ZNF559-ZNF177 ZNF683 ZNF697 ZNF736 ZNF778 ZP1

Column: NIHMS1757901-supplement-3.xlsx-top_FDR10_any_region_Fig_1c-Unnamed_1
Caption: tumors (focusing on the 12 most represented cancer types). See also Figures S1 and **S2**
Genes (627): A2M AANAT AASDH ABCA12 ABCB1 ACADSB ACCSL ACER1 ACMSD ACR ACSBG2 ACTL8 ACTN1 ACVR1C ADAM11 ADCK2 AEBP2 AICDA AK5 AKR1C1 ALG5 ALK ALX1 ANGPT1 ANKRD33 AP1M2 AP1S2 APOL5 ARFGEF1 ARHGAP36 ARHGEF17 ARL2 ARL3 ARV1 ASB2 ASCL4 ASH2L ASZ1 ATP2B3 ATP2B4 ATP5F1B ATP5F1D ATP5MC1 AWAT2 BAG2 BAG4 BAP1 BARX2 BCL2 BCL2L14 BEST3 BLTP3B BMPER BMPR1B BOLL BPI BRF2 BRMS1 BRS3 C11orf16 C11orf58 C16orf90 C19orf38 C1QL4 C1QTNF8 C1orf146 CA10 CA12 CABCOCO1 CACNA1A CACNG2 CAGE1 CAND1 CAPN13 CASC3 CCDC18 CCDC59 CCDC62 CCDC63 CCDC73 CCL27 CCND1 CCNE1 CCT2 CDC6 CDCP2 CDK12 CDK16 CDK4 CDKN1B CDKN2A CDX4 CELA3B CETN1 CGB2 CHCHD3 CHD5 CHM CHRNA7 CHST7 CIMIP1 CIMIP2A CLCA2 CLDN17 CLEC18C CLNS1A CLRN1 CNOT2 CNTN1 COL6A5 COQ5 CRB1 CRISP3 CRX CRYGA CRYGB CRYGC CRYGD CSMD1 CSMD2 CST4 CTDP1 CTNNA1 CTNNA3 CTXN3 CUBN CUL1 CWF19L1 CYP24A1 DAOA DAZAP1 DBF4B DCAF4L1 DCAF4L2 DCAF8L2 DCTN2 DEFB115 DEFB134 DEFB135 DEFB136 DGKB DLX4 DMRTA1 DMRTC2 DPF1 DRC8 DSC3 DSCAM DUSP21 DYDC2 DYNC1I1 DYNC1I2 ECE2 EFCAB6 EIF3H ELFN1 ELMOD1 EPB41L4A ERBB2 ERLIN2 ERMN ESCO1 EYA1 FAF1 FAM171A2 FAM24A FAM43B FAM50A FANCB FBN2 FBXO47 FCAMR FGF10 FGF9 FHDC1 FLNB FMN2 FOXJ1 FOXJ3 FRMD3 FRMPD1 FSD2 FTSJ3 FZD9 GABRA6 GABRP GABRR3 GALNT1 GALNT13 GAPDHS GBX2 GCM1 GCNT7 GDNF GDPD4 GFRA3 GH2 GJC1 GML GNAT3 GNG12 GNGT2 GNRH2 GOLGA6B GOT1L1 GPATCH3 GPM6B GPR141 GPR149 GPR152 GPR55 GRB7 GRID2 GRIK4 GRIK5 GRM1 GSDMB GSTA5 GSTM3 GTF2B GTF3A GUCY2D H1-3 H2AC11 H2BW1 HAND1 HDX HELB HGSNAT HMGN2 HMX1 HORMAD1 HROB HSF2BP HTR2C HYAL4 HYI IDI1 IDI2 IFNA10 IFNA16 IFNA21 IFNA6 IFNA7 IFNW1 IFT172 IFT74 IGF1R IGF2 IGFL2 IGHMBP2 IGSF5 IHO1 IL26 IMPG2 INO80C INS INSL4 INSM2 INTS4 IQCC IQCF3 IQCF6 IQCH IRAK2 IRS4 IRX6 ISL2 ITM2B IVNS1ABP IZUMO1 KANK4 KCNB2 KCNC2 KCNMB2 KCNMB4 KCNS2 KCNT1 KCTD21 KCTD9 KDM6A KIF18B KIF2B KIF4B KRAS KRT222 KRT24 KRT27 KRT33A KRT34 KRT37 KRTAP13-3 KRTAP19-2 KRTAP19-8 LAMA5 LAMP2 LDOC1 LEMD3 LENEP LGALS13 LGI3 LHFPL4 LMAN1L LMX1A LPIN1 LRATD2 LRFN5 LRP1B LRRC10 LSM1 LUZP1 LUZP2 LY6K LYLDT1 MAGEA10 MAGEB5 MAP1LC3A MAP2K4 MAP4K4 MARCHF7 MBD3L5 MCF2L2 MCHR2 MCOLN2 MDM2 MDM4 MED1 MED14 MED24 MED27 METAP2 MINPP1 MMP20 MND1 MOGAT1 MORF4L2 MPL MRAP MRPL2 MSC MSL1 MTAP MTBP MTFMT MTRES1 MYBL1 MYC MYCN MYF5 MYH13 MYO7A NFIX NISCH NKAPL NKX2-4 NLRP7 NR4A1 NR5A1 NRG1 NRXN2 NTSR1 NUDT11 NUP107 OPRL1 OR10K1 OR10R2 OR13C4 OR13F1 OR1E1 OR1E2 OR1M1 OR1Q1 OR2A12 OR2AP1 OR2AT4 OR4D10 OR4D11 OR4D6 OR4D9 OR4K5 OR4N5 OR4P4 OR56A3 OR5A1 OR5AC2 OR5B21 OR5K1 OR6C1 OR6C3 OR6C6 OR6C65 OR6C68 OR6C75 OR6N1 OR7A10 OR7A17 OR7G1 OR7G2 OR9I1 OR9K2 OR9Q2 OSM OTOP1 PAPOLB PATE3 PATE4 PCDH20 PCP4L1 PDC PDE4B PDE6A PDE7B PDSS2 PGAP3 PHF11 PHF3 PHOX2B PIBF1 PLAG1 PLEKHA8 PLEKHG2 PLEKHM3 PLPBP PNOC PNPLA7 POLE2 POLR1D POU1F1 PPA1 PPAN-P2RY11 PPARGC1B PPEF2 PPFIA1 PPIAL4G PPIE PPM1D PRDM14 PRDM7 PRDX1 PRKACB PRORP PRR23B PRR23C PRTN3 PSKH2 PSMC2 PSMC5 PSMD3 PTEN PYDC1 QKI QPRT RAB28 RALA RAP1B RAP1GDS1 RARA RBM20 RBM38 RBPJL RELN RET RGS18 RHAG RIPPLY2 RIT2 RLIG1 RNF121 RNF139 ROPN1B ROS1 RPL19 RPL23 RPP38 RSPO2 RSPO3 RSPO4 RTP2 RUNDC3A RXFP3 SAG SAMD5 SAXO6 SCAND1 SCRT2 SDF2 SEC16A SEMG1 SERP2 SEZ6L SGCZ SGSM1 SHF SIRT4 SIVA1 SKIC8 SLC10A3 SLC12A3 SLC12A7 SLC20A2 SLC24A2 SLC26A2 SLC26A9 SLC2A11 SLC30A8 SLC35E3 SLC36A4 SLC38A11 SLC45A3 SLC5A4 SLC6A3 SLC7A13 SLC9A1 SMARCD2 SMTNL1 SNCB SND1 SNF8 SNRNP48 SNTB1 SNX3 SOX10 SOX5 SPANXB1 SPANXN3 SPATA16 SPEM2 SPINK14 SPRED1 SRD5A1 SRP72 SS18L1 ST8SIA5 STAC2 STARD3 STARD8 STK11 STK24 STX16 STX1B SULT1E1 SUPT5H SVIL SYCN SYN3 TACO1 TAF9B TAFA4 TAMALIN TAS1R1 TBC1D15 TBC1D30 TBL1X TCAP TEKT3 TENT5B TERT TES TEX101 TEX14 TEX47 TGM6 THAP2 THRA TLX2 TMC4 TMEFF1 TMEM160 TMF1 TMPRSS7 TNKS TNR TOE1 TOP2A TPH2 TPRG1L TPRX1 TRHDE TRHR TRIM36 TRIM60 TRIM64C TRPM5 TSC22D1 TSFM TSPYL6 TTLL10 TUBB1 TXNRD3 TYR UBE2B UBE2V1 UBL4A UNC119 USP24 USP35 USP50 UTP20 UTP23 UTRN VIT VN1R2 VPS4A VSTM2B VSX2 WDR88 WIPF2 WNT1 WNT6 WNT9B ZC3H11D ZCCHC7 ZFC3H1 ZFP62 ZFP69 ZFPM1 ZHX1 ZNF143 ZNF217 ZNF226 ZNF559 ZNF559-ZNF177 ZNF683 ZNF697 ZNF736 ZNF778 ZP1

Column: NIHMS1757901-supplement-3.xlsx-Terms_with_Genes_1MB_region-Symbol
Caption: tumors (focusing on the 12 most represented cancer types). See also Figures S1 and **S2**
Genes (236): A2M AANAT ACCSL ACR ADAM11 AICDA AK5 ALX1 ANKRD33 ARHGAP36 ASCL4 ATP5MC1 AWAT2 BARX2 BOLL BRF2 BRS3 CCDC63 CCNE1 CCT2 CDC6 CDK12 CDK16 CDX4 CETN1 CHRFAM7A CHST7 CLDN17 CLNS1A CNOT2 COQ5 CRB1 CRX CRYGA CRYGB CRYGC CRYGD CSMD1 CTDP1 CTXN3 CUBN DEFB115 DEFB134 DEFB135 DEFB136 DLX4 DMRTC2 DUSP21 ECE2 ERBB2 ERLIN2 ERMN FAM171A2 FANCB FBN2 FCAMR FOXJ1 FRMD3 FTSJ3 FZD9 GABRA6 GABRP GBX2 GCM1 GCNT7 GDPD4 GH2 GNRH2 GOT1L1 GPM6B GPR149 GPR152 GPR55 GRB7 GRIK5 GSDMB GUCY2D HAND1 HDX HELB HORMAD1 HROB IDI2 IFNA10 IFNA16 IFNA7 IGF2 IMPG2 INS INTS4 IRAK2 IRS4 IRX6 KCNB2 KCNC2 KCNMB2 KCNMB4 KCNS2 KCNT1 KIF18B KIF2B KIF4B KRT24 KRT33A KRTAP13-3 KRTAP19-2 LAMA5 LAMP2 LEMD3 LHFPL4 LMAN1L LMX1A LRFN5 LRP1B LSM1 LUZP1 MARCHF7 MCOLN2 MED1 MED27 MMP20 MOGAT1 MPL MRAP MTBP MYC MYCN MYF5 MYH13 NKAPL NKX2-4 NLRP7 NR4A1 NR5A1 NTSR1 NUP107 OPRL1 OR10K1 OR10R2 OR13C4 OR13F1 OR1E1 OR1E2 OR1M1 OR2A12 OR2AP1 OR4D10 OR4D6 OR56A3 OR5A1 OR5B21 OR5K1 OR6C1 OR6C3 OR6C6 OR6C65 OR6C68 OR6C75 OR7A10 OR7G2 OR9I1 OR9K2 OR9Q2 OSM OTOP1 PDC PGAP3 PLEKHG2 PLPBP PNOC POU1F1 PPARGC1B PPIAL4G PPIE PRKACB PRORP PRTN3 PSMC5 PSMD3 PYDC1 RAP1B RBM38 RBPJL RHAG RIPPLY2 RNF139 ROPN1B RSPO2 RSPO3 RSPO4 RTP2 RXFP3 SAG SAXO6 SCRT2 SEMG1 SERP2 SGCZ SIRT4 SKIC8 SLC24A2 SLC26A9 SLC45A3 SLC7A13 SMARCD2 SOX10 SPATA16 SPEM2 SRD5A1 SS18L1 ST8SIA5 STARD3 STX16 TACO1 TAFA4 TAMALIN TEKT3 TERT TMPRSS7 TOP2A TPH2 TPRX1 TRHDE TRHR TRIM36 UBE2V2 UTP20 UTP23 VPS4A VSTM2B VSX2 WIPF2 WNT6 WNT9B ZNF559 ZNF778

Column: NIHMS1757901-supplement-6.xlsx-enhancer_1MB_SV-expr_UP-Gene_Id; NIHMS1757901-supplement-6.xlsx-enhancer_1MB_SV-expr_UP-Gene_Symbol
Caption: with the rearrangement bringing an enhancer within 1 Mb of the gene (Figure 4B; **Table S5**)
Genes (113): ACCSL ACR ANKRD33 ARHGAP36 BARX2 C11orf16 CABCOCO1 CCNE1 CCT2 CDK12 CELA3B CLDN17 CNOT2 CTDP1 CTXN3 DLX4 ERLIN2 FAM171A2 FANCB FOXJ1 FTSJ3 FZD9 GABRA6 GABRP GDPD4 GPR55 GRB7 GRIK5 GSDMB GUCY2D HAND1 HDX HROB IDI2 IGF2 INS INTS4 IRS4 IRX6 KCNMB4 KCTD21 KIF2B KRT24 KRT34 KRTAP13-3 KRTAP19-2 LAMA5 LEMD3 LHFPL4 LRFN5 LSM1 LUZP1 LUZP2 MAGEA10 MAGEB5 MCF2L2 MCOLN2 MOGAT1 MRPL2 MTBP MYC NKAPL NTSR1 NUDT11 NUP107 OPRL1 OR10K1 OR13C4 OR13F1 OR2AP1 OR4D10 OR4D6 OR5A1 OR5K1 OR6C3 OR6C75 OR9K2 OR9Q2 OSM PATE3 PLEKHG2 PPARGC1B PRKACB PRR23B PRTN3 PSMD3 RBPJL RNF139 ROPN1B RPL19 RSPO3 SAXO6 SCRT2 SIRT4 SKIC8 SMARCD2 SPATA16 SPEM2 ST8SIA5 STARD3 STX16 SYCN TAMALIN TBC1D15 TEX47 TOP2A TPH2 TRIM64C UTP20 UTP23 WNT9B ZNF559 ZNF778

Column: NIHMS1757901-supplement-6.xlsx-enhancer_1MB_SV-expr_DOWN-Gene_Id; NIHMS1757901-supplement-6.xlsx-enhancer_1MB_SV-expr_DOWN-Gene_Symbol
Caption: with the rearrangement bringing an enhancer within 1 Mb of the gene (Figure 4B; **Table S5**)
Genes (13): ATP2B4 CAPN13 CCDC59 DYNC1I2 IFT172 LDOC1 RAB28 RALA SLC2A11 SPRED1 TAF9B ZNF226 ZNF736

Column: NIHMS1757901-supplement-6.xlsx-POG570_LINE_20kb_SV-expr_UP-Gene_Id; NIHMS1757901-supplement-6.xlsx-POG570_LINE_20kb_SV-expr_UP-Gene_Symbol
Caption: with the rearrangement bringing an enhancer within 1 Mb of the gene (Figure 4B; **Table S5**)
Genes (23): ADAM11 BRS3 C1QL4 CELA3B CNOT2 COL6A5 GSDMB IQCC KRT34 KRTAP19-2 MAGEA10 MTBP MYC OPRL1 OR5B21 PRKACB PRTN3 RAP1B RPL19 SIRT4 STARD3 TBC1D15 UTP23

Column: NIHMS1757901-supplement-6.xlsx-POG570_SINE_20kb_SV-expr_UP-Gene_Id; NIHMS1757901-supplement-6.xlsx-POG570_SINE_20kb_SV-expr_UP-Gene_Symbol
Caption: with the rearrangement bringing an enhancer within 1 Mb of the gene (Figure 4B; **Table S5**)
Genes (16): ADAM11 BRS3 C1QL4 CELA3B CNOT2 MAGEA10 MTBP MYC PLEKHG2 PRKACB PRTN3 RAP1B RPL19 SIRT4 STARD3 TBC1D15

Column: NIHMS1757901-supplement-6.xlsx-PCAWG_LINE_20kb_SV-expr_UP-Gene_Id
Caption: with the rearrangement bringing an enhancer within 1 Mb of the gene (Figure 4B; **Table S5**)
Genes (34): AGAP2 ATP8B2 BLZF1 CDK4 CNIH2 CSH1 DAP3 DTX3 EFNA2 EGFR GEN1 MAD2L1BP MARCHF9 MARS1 MET NSMCE2 OR10A7 OR10P1 OR6C74 OS9 PAK1IP1 PDCD5 PIP4K2C POLR2K QSER1 RNASEH2A RNF224 SLC25A22 SLC6A18 TARS2 TSPAN31 TYW2 ZBTB8A ZNF420

Column: NIHMS1757901-supplement-6.xlsx-PCAWG_LINE_20kb_SV-expr_UP-Symbol
Caption: with the rearrangement bringing an enhancer within 1 Mb of the gene (Figure 4B; **Table S5**)
Genes (34): AGAP2 ATP8B2 BLZF1 CDK4 CNIH2 CSH1 DAP3 DTX3 EFNA2 EGFR GEN1 MAD2L1BP MARCHF9 MET NSMCE2 OR10A7 OR10P1 OR6C74 OS9 PAK1IP1 PDCD5 PIP4K2C POLR2K QSER1 RNASEH2A RNF224 SCNM1 SLC25A22 SLC6A18 TARS2 TSPAN31 TYW2 ZBTB8A ZNF420

Column: NIHMS1757901-supplement-6.xlsx-PCAWG_SINE_20kb_SV-expr_UP-Gene_Id
Caption: with the rearrangement bringing an enhancer within 1 Mb of the gene (Figure 4B; **Table S5**)
Genes (26): AGAP2 BLZF1 CDK4 CNIH2 DAP3 DCTN2 DTX3 EGFR KIF5A MAGEC2 MARS1 NSMCE2 OR10A7 OR10P1 OS9 PDCD5 PHF20L1 PIP4K2C POLR2K QSER1 RNASEH2A TARS2 TBX10 TBXT TSPAN31 ZBTB8A

Column: NIHMS1757901-supplement-6.xlsx-PCAWG_SINE_20kb_SV-expr_UP-Symbol
Caption: with the rearrangement bringing an enhancer within 1 Mb of the gene (Figure 4B; **Table S5**)
Genes (25): AGAP2 BLZF1 CDK4 CNIH2 DAP3 DCTN2 DTX3 EGFR KIF5A MAGEC2 NSMCE2 OR10A7 OR10P1 OS9 PDCD5 PHF20L1 PIP4K2C POLR2K QSER1 RNASEH2A TARS2 TBX10 TBXT TSPAN31 ZBTB8A

Column: NIHMS1757901-supplement-6.xlsx-CCLE_LINE_20kb_SV-expr_UP-Gene_Id
Caption: with the rearrangement bringing an enhancer within 1 Mb of the gene (Figure 4B; **Table S5**)
Genes (21): AP5M1 ATP23 C1QTNF12 DNALI1 GBA1 GRB7 H1-1 HPCAL4 MRPL52 MRPS7 MYC NCAPD2 PWWP3B REP15 SDCCAG8 SERPINF2 SRSF5 THOC6 TIMM10B TMEM126B USP5

Column: NIHMS1757901-supplement-6.xlsx-CCLE_LINE_20kb_SV-expr_UP-Gene_Symbol
Caption: with the rearrangement bringing an enhancer within 1 Mb of the gene (Figure 4B; **Table S5**)
Genes (22): ACTL10 AP5M1 ATP23 C1QTNF12 DNALI1 GBA1 GRB7 H1-1 HPCAL4 MRPL52 MRPS7 MYC NCAPD2 PWWP3B REP15 SDCCAG8 SERPINF2 SRSF5 THOC6 TIMM10B TMEM126B USP5

Column: NIHMS1757901-supplement-6.xlsx-CCLE_SINE_20kb_SV-expr_UP-Gene_Id; NIHMS1757901-supplement-6.xlsx-CCLE_SINE_20kb_SV-expr_UP-Gene_Symbol
Caption: with the rearrangement bringing an enhancer within 1 Mb of the gene (Figure 4B; **Table S5**)
Genes (20): AP5M1 ATP23 BMP8A FXYD1 FXYD7 GBA1 GRB7 H1-1 HPCAL4 MRPL52 MRPS7 MYC PCBP2 PWWP3B SDCCAG8 SRSF5 THOC6 TIMM10B USP5 ZNF684

Column: NIHMS1757901-supplement-6.xlsx-CBTTC_LINE_20kb_SV-expr_UP-Gene_Id
Caption: with the rearrangement bringing an enhancer within 1 Mb of the gene (Figure 4B; **Table S5**)
Genes (24): ABHD13 CNIH2 EFNA2 GEN1 GFI1B GTF3C4 LRRC37A LRRC45 MARS1 MIXL1 MUC5AC MYC MYCN NDUFB9 NPIPB15 PARPBP PRCD PRDX5 RAG1 RNF224 SLC22A7 SLC35A2 TSGA10IP WDR88

Column: NIHMS1757901-supplement-6.xlsx-CBTTC_LINE_20kb_SV-expr_UP-Gene_Symbol
Caption: with the rearrangement bringing an enhancer within 1 Mb of the gene (Figure 4B; **Table S5**)
Genes (24): ABHD13 CNIH2 EFNA2 GEN1 GFI1B GTF3C4 LRRC37A LRRC45 MIXL1 MUC5AC MYC MYCN NDUFB9 NPIPB15 PARPBP PRCD PRDX5 RAG1 RNF224 SCNM1 SLC22A7 SLC35A2 TSGA10IP WDR88

Column: NIHMS1757901-supplement-6.xlsx-CBTTC_SINE_20kb_SV-expr_UP-Gene_Id; NIHMS1757901-supplement-6.xlsx-CBTTC_SINE_20kb_SV-expr_UP-Gene_Symbol
Caption: with the rearrangement bringing an enhancer within 1 Mb of the gene (Figure 4B; **Table S5**)
Genes (19): ABHD13 BIRC7 CNIH2 LRRC37A MIXL1 MUC5AC MYCN NAT10 NDUFB9 NPIPB15 OR6X1 PARPBP PRDX5 RAG1 RELA SYAP1 TAPBPL TSGA10IP WDR88

Column: NIHMS1757901-supplement-7.xlsx-Terms_with_Genes_up_tot_SV-Symbol
Caption: breakpoints detected per tumor, independently of where the breakpoints fall in proximity to genes (**Table S6**)
Genes (1663): AAAS AADAT AANAT AARS1 AARSD1 ABCB6 ABCC10 ABCD1 ABCF3 ABHD11 ABTB2 ACAD9 ACADVL ACAP3 ACAT2 ACBD7 ACCS ACCSL ACD ACOT7 ACOT8 ACOT9 ACRV1 ACTL6A ACTL8 ACTR1B ACTR5 ACYP1 ADAMTS20 ADAT2 ADAT3 ADCY3 ADISSP ADM ADM2 ADPRS ADRA2C ADRM1 ADSL AFG3L2 AGAP3 AGBL5 AGO2 AGPAT2 AGTPBP1 AHRR AHSA1 AIF1L AIFM2 AIFM3 AIMP2 AKAP1 AKAP19 AKAP8L AKR1E2 AKT1 ALDOA ALDOC ALG3 ALKBH3 ALKBH6 ALS2CL AMDHD2 AMER1 AMPD2 ANAPC2 ANAPC7 ANKLE1 ANKRD11 ANKRD13B ANKRD13D ANKRD23 ANKRD27 ANKRD37 ANKRD39 ANKRD54 ANKRD9 ANKS3 ANKS6 ANKZF1 ANLN ANP32B ANP32E AP3D1 APBA2 APLN APOBEC3B AQP12A AQP12B ARFGAP1 ARGLU1 ARHGAP10 ARHGAP11A ARHGAP27 ARHGAP33 ARHGAP39 ARHGAP4 ARHGEF16 ARMC6 ARPC5L ARRDC1 ARVCF ASB1 ASCL2 ASF1B ASL ASNS ASPM ASPNAT ASPSCR1 ASS1 ATAD3B ATF3 ATF4 ATG4B ATG4D ATG9A ATG9B ATOH7 ATP1B3 ATP6V0A4 ATP6V1C2 ATXN2L ATXN3L AUP1 AURKA AURKAIP1 AURKB AVEN AXIN1 B3GAT3 B3GNT3 B3GNT7 B4GALNT1 B4GALNT4 B4GALT4 BAIAP2L2 BANP BCL11A BCL2L12 BCS1L BDH1 BEST4 BID BIRC5 BLM BNIP3 BORA BRD4 BRD8 BRD9 BRF2 BTG3 BTN2A1 BUB1 BUB1B BYSL C10orf90 C19orf73 C1QL4 C1QTNF12 C1orf35 CABLES2 CABP7 CACNA1B CACNB1 CACTIN CACYBP CAD CALCB CALML6 CAMKV CAPN10 CAPN15 CAPN3 CARM1 CARS1 CASP9 CBS CBY2 CC2D1A CC2D1B CCDC112 CCDC124 CCDC137 CCDC14 CCDC150 CCDC154 CCDC59 CCDC77 CCDC9 CCDC93 CCNA2 CCNB1 CCNB1IP1 CCNB2 CCNE1 CCNE2 CCNF CCNL1 CCNL2 CCNY CCT2 CCT5 CCT6A CCT8 CDAN1 CDC20 CDC25A CDC25B CDC25C CDC34 CDC37 CDC45 CDC6 CDC7 CDCA2 CDCA3 CDCA4 CDCA5 CDCA7 CDCA7L CDCA8 CDH22 CDH24 CDK1 CDK10 CDK11B CDK16 CDK2 CDK3 CDK5RAP1 CDK5RAP3 CDKN2A CDKN2D CDKN3 CDT1 CDX1 CELF4 CENPA CENPE CENPF CENPI CENPK CENPM CENPN CENPO CENPT CENPU CENPV CENPW CEP152 CEP164 CEP250 CEP55 CEP72 CHAC1 CHAF1A CHAF1B CHCHD3 CHCHD6 CHD7 CHEK1 CHEK2 CHERP CHFR CHKA CHMP1A CHORDC1 CHRM1 CHRM3 CHRNA10 CHRNA5 CHTF18 CIAO2B CIAPIN1 CIB2 CIP2A CIT CKAP2 CKAP2L CKAP5 CKB CKMT1B CKS1B CKS2 CLCN2 CLCN6 CLCN7 CLDN23 CLDN3 CLDN9 CLEC18A CLEC2L CLK3 CLN6 CLSPN CLTCL1 CNOT3 CNTROB COCH COG4 COL23A1 COL28A1 COL2A1 COL7A1 COL9A3 COPS7B COQ3 COQ9 COX19 COX7B2 COXFA4L2 CPAP CPNE6 CPOX CREBZF CRLF1 CROCC CRTC2 CRYBB2 CRYBB3 CSNK1E CSNK1G2 CT83 CTAG2 CTNNBIP1 CTSV CTTN CTU1 CTU2 CUZD1 CXXC1 CYB5R2 CYC1 CYP2F1 DARS1 DAZAP1 DBF4 DBF4B DBN1 DBNDD1 DCAF15 DCAF4 DCLK3 DCUN1D2 DCUN1D4 DDIT3 DDTL DDX11 DDX18 DDX19A DDX27 DDX41 DDX49 DDX51 DDX55 DEDD DEF8 DENND4B DEPDC1 DEPDC1B DEPDC7 DFFB DGCR6 DGCR8 DGKQ DGKZ DHCR7 DHX33 DHX34 DHX38 DIAPH1 DIAPH3 DIDO1 DKC1 DLGAP3 DLGAP5 DLL3 DLX4 DMBX1 DMRT1 DMRT3 DMRTC2 DNA2 DNAH14 DNAH17 DNAH3 DNAJA3 DNAJA4 DNAJB11 DNAJC11 DNAJC2 DNASE1 DND1 DNHD1 DNM2 DNMT1 DNMT3A DNMT3B DNPEP DOCK6 DOHH DONSON DOT1L DPF1 DPH2 DPM1 DPYSL5 DRC4 DROSHA DSCC1 DSN1 DTD1 DTNA DUS1L DUS2 DUS3L DUSP9 DVL1 DVL2 DVL3 DYNC2I2 DYNLT2 E2F1 E2F2 E2F4 E2F8 E4F1 EBP ECE2 ECT2 EDC4 EFNA1 EFNA2 EFNA3 EFS EIF1AD EIF2S2 EIF3B EIF3J EIF4A1 EIF4EBP1 ELAC2 ELF5 ELL3 EME1 EMILIN2 EMX2 ENGASE ENO1 ENO3 ENOSF1 ENTR1 EPCAM EPN1 EPS8L2 ERAS ERCC3 ERCC6L ESF1 ESPL1 ESRRA ESYT3 ETV3L EWSR1 EXD1 EXO1 EXOC3 EXOSC3 EXOSC5 EZH2 FA2H FADS3 FADS6 FAHD2A FAM111B FAM131C FAM193B FAM3A FAM47E-STBD1 FAM50A FANCA FANCB FANCC FANCD2 FANCE FANCG FANCI FASTK FASTKD4 FBF1 FBN3 FBRSL1 FBXL12 FBXL19 FBXL8 FBXO43 FBXO46 FBXO5 FDPS FEN1 FERD3L FEZF1 FGF11 FGF8 FGFBP3 FGFR4 FHOD1 FIBCD1 FIGNL1 FKBP8 FMNL2 FN3KRP FNBP4 FOXD1 FOXM1 FOXRED1 FSAF1 FTSJ1 FTSJ3 FXR2 FZD9 GABRE GABRR2 GAL GALK1 GALM GALNS GALR3 GALT GAPDH GATAD2A GCAT GCN1 GDI1 GDPD5 GET4 GGA3 GGH GINS1 GINS2 GINS3 GINS4 GIT1 GJB7 GJD4 GLB1L2 GLRX5 GNB1L GNGT1 GNL2 GNL3 GNRH1 GNRH2 GOLGA2 GOLGA8A GPC2 GPI GPKOW GPR156 GPR158 GPR19 GPR3 GPS1 GPS2 GPSM2 GPT2 GRB7 GRIN1 GRIN3B GRIPAP1 GRK2 GRK6 GRK7 GSDMB GTF3C5 GTPBP2 GTPBP3 GTPBP4 GTPBP6 GTSE1 GUCA1A H2AX H2AZ1 H2BW1 H2BW2 HAPLN3 HARS2 HASPIN HAUS5 HAUS7 HAUS8 HDAC10 HDAC6 HDGF HDGFL2 HDIP1 HES6 HES7 HGS HIF3A HINFP HJURP HK2 HKDC1 HMBS HMG20B HMGA1 HMGB1 HMGB2 HMGCS1 HMMR HMX2 HNRNPA3 HNRNPH1 HNRNPH3 HNRNPM HOOK2 HORMAD1 HOXA10 HOXA11 HOXA2 HOXA3 HOXA4 HOXA5 HOXA6 HOXA7 HOXA9 HOXC12 HPCAL1 HPDL HPS1 HR HRAS HRH3 HROB HSD17B3 HSF4 HSP90AA1 HSPD1 HSPH1 HTATIP2 HTATSF1 HTR2C ICAM5 IDH2 IDH3B IDH3G IFI27L1 IFRD1 IFRD2 IGF2BP2 IGF2BP3 IGF2R IGFBPL1 IGHMBP2 IGSF11 IL17D ILF2 ILF3 ILKAP IMP4 IMPA2 IMPDH1 INA INCENP INF2 ING1 ING5 INPP5E INPPL1 INTS1 IPO13 IQCB1 IQGAP3 IRAK1 IRF3 ISY1 ITM2C ITPA IVNS1ABP JAG2 JMJD6 JPT1 JRKL JUN JUND KATNA1 KATNB1 KCNG1 KCNG3 KCNJ14 KCNK1 KCNK5 KCNK9 KCNQ4 KCNT1 KCTD5 KDM3A KDM5C KHDC4 KIF11 KIF14 KIF15 KIF18A KIF18B KIF19 KIF20A KIF20B KIF22 KIF23 KIF2C KIF4A KIFC2 KLC3 KLC4 KLF6 KLHDC4 KLHL17 KLK14 KLRG2 KMT2B KMT5A KMT5C KNL1 KNTC1 KREMEN2 KRT80 KRTAP5-1 KRTAP5-4 L1CAM LAMA5 LAPTM4B LARP1B LARP7 LBR LCAT LDHB LEMD2 LENG8 LIG1 LIN7B LMF2 LMNB1 LMNB2 LONP1 LPAR2 LPIN1 LPIN3 LPO LRCH4 LRFN4 LRP8 LRRC45 LRRC59 LSM14B LSM4 LSS LTB4R LTK LTV1 LUC7L3 LYAR LYG1 LZTR1 MACROD1 MAD2L1 MAF1 MAFF MAFG MAFK MAGEA6 MAGEA8 MAGEB6 MAGEF1 MAN2A2 MAN2C1 MAP2K1 MAP4K2 MAPK12 MAPK7 MAPK8IP3 MAPKAPK5 MARCO MARK2 MAST1 MAST2 MATN4 MBD6 MC1R MCHR2 MCM10 MCM2 MCM3 MCM4 MCM5 MCM6 MCM7 MCM8 MCOLN3 MDN1 MED30 MED8 MELK MEN1 METTL3 MGAT4B MIB2 MIER2 MIIP MINK1 MIS18A MITD1 MKI67 MKRN3 MLX MLXIP MLXIPL MMP15 MND1 MNS1 MNX1 MOB2 MOGAT3 MORC2 MPP3 MPRIP MPST MRGBP MRI1 MRPL12 MRPL2 MRPL38 MRPL4 MRPS18A MRPS2 MRPS25 MRPS26 MRPS5 MRTO4 MSI1 MST1 MSTO1 MTBP MTCH1 MTFR1 MTHFD2 MTHFSD MTIF2 MTOR MUC15 MUC3A MUS81 MUTYH MVD MVK MXD3 MXI1 MYADML2 MYBBP1A MYBL2 MYH3 MYH4 MYH7B MYLK4 MYO10 MYO18A MYO9B MYPOP MYT1L NAA10 NAA11 NAA40 NADK NADSYN1 NAE1 NAIF1 NARF NASP NAT9 NBEAL2 NCAPD2 NCAPD3 NCAPG NCAPG2 NCAPH NCAPH2 NCK2 NCKIPSD NDC80 NDEL1 NDOR1 NDRG1 NDRG4 NDUFV1 NEIL3 NEK2 NEK3 NEK8 NELFB NETO2 NEURL4 NFATC2IP NFIL3 NFKBIB NGDN NHLH1 NHLRC1 NINL NKAP NKX1-2 NMT1 NMU NOC2L NOL3 NOP16 NOP2 NOP58 NOTUM NPHP4 NPLOC4 NPM2 NPW NR1I2 NR2C2AP NR6A1 NRTN NSUN2 NSUN5 NT5C NT5DC2 NT5DC4 NT5M NTN5 NTSR1 NUBP2 NUCLEOLIN NUDCD2 NUDT1 NUDT8 NUF2 NUFIP1 NUP107 NUP85 NUP93 NUSAP1 NXPH4 OBSCN ODC1 ODF2 OFD1 OIP5 OPLAH OPRK1 OR2B6 OR4M1 OR5D18 OR5L2 OR6C70 OR7G1 OR8A1 ORC1 ORC6 OSBP2 OSBPL2 OSGEP OTOG OTOP2 OTUD3 OTX1 PA2G4 PABPC1L PABPN1 PADI2 PAK1IP1 PAN2 PANK1 PANX2 PAQR4 PAQR6 PARD3 PARP2 PARP6 PAXX PBK PBX4 PC PCBP4 PCDH8 PCDHB10 PCDHB11 PCDHB14 PCDHB6 PCDHB8 PCDHGA1 PCGF3 PCK2 PCNA PCNT PCSK9 PCYT2 PDCD11 PDF PDHA1 PDHX PDIA6 PDK1 PDSS1 PDXP PELP1 PEMT PES1 PEX16 PFAS PFDN2 PFKFB4 PFKL PFKP PFN2 PGAP6 PGBD5 PGK1 PGP PGS1 PHB1 PHF19 PHF7 PHGDH PHKA2 PHKG2 PIAS4 PICK1 PIF1 PIGA PIGL PIGZ PIP4P1 PIR PITPNM1 PITRM1 PKMYT1 PKN3 PLCB3 PLCH1 PLCXD1 PLEKHF1 PLEKHG4 PLEKHG4B PLIN2 PLK1 PLK4 PLOD1 PLOD3 PLSCR2 PLXNA1 PLXNA3 PLXNB1 PMFBP1 PNCK PNMA3 PNN PNP POC1A POFUT2 POLA1 POLD1 POLD2 POLE POLE2 POLG POLQ POLR1C POLR1G POLR2C POLR2H POLR3D POLRMT POMC POMT1 POMT2 POP5 POP7 POR POU6F2 PPFIA3 PPFIA4 PPIF PPM1G PPOX PPP1R12C PPP1R14B PPP1R14C PPP1R16A PPP1R3E PPP1R3G PPP2R3B PPRC1 PQBP1 PRAME PRC1 PREB PRELID3A PRICKLE3 PRKAB2 PRKAG3 PRKDC PRKG2 PRMT1 PRMT2IP PRODH PROM1 PRPF3 PRPF38A PRPF40B PRPSAP1 PRPSAP2 PRR11 PRR5 PRSS53 PSAT1 PSMA7 PSMB5 PSMB7 PSMC1 PSMC3 PSMC3IP PSMD2 PSMD3 PSMD4 PSMD7 PSME3IP1 PSME4 PSMG1 PSRC1 PTGES2 PTH2R PTPDC1 PTPRZ1 PTTG1 PUS1 PUSL1 PVR PYCR1 QRFP QRICH2 RAB15 RAB24 RAB3IP RAB40B RAB40C RAB6B RAC3 RACGAP1 RAD23A RAD51 RAD51AP1 RAD51AP2 RAD54L RAD9A RAE1 RALY RANBP1 RANBP3 RANGAP1 RAP1GAP2 RASGEF1A RASGEF1C RASSF7 RBBP6 RBCK1 RBM17 RBM28 RBM38 RBM39 RBM42 RBMX2 RCC1 RCC2 RCCD1 RCE1 RCOR2 RECQL4 RECQL5 REEP4 RELL2 RELT RFC3 RFC4 RFC5 RGMA RGR RGS9BP RHBDD3 RHBDF1 RHEBL1 RHOT2 RHPN1 RIBC2 RIMKLA RIOK1 RIPK4 RIPPLY2 RMI2 RNASEH2A RNF126 RNF166 RNF182 RNF44 RNPS1 ROBO3 ROPN1 ROPN1B RP1L1 RP9 RPA1 RPIA RPP25 RPRM RPS6KB2 RPS6KL1 RPUSD1 RPUSD2 RPUSD3 RRBP1 RRM2 RRP1 RRP9 RSKR RSPO4 RTEL1 RTKN RTL8A RTL8B RTN4R RUMY1 RUMY2 RUMY4 RUSC1 RUSF1 RUVBL2 SAAL1 SAC3D1 SACK1D SACK1G SAE1 SAFB SAFB2 SAGE1 SARS2 SART1 SASS6 SBF1 SCAP SCARB1 SCD SCML1 SCML2 SCRIB SCYL1 SDR39U1 SEC13 SEC61A2 SEMA4C SEMA4G SENP3 SEPHS1 SEPTIN3 SERPINH1 SERTAD4 SETD5 SETD6 SETDB1 SF3A2 SF3B2 SF3B3 SFPQ SFXN4 SGO1 SGO2 SGSM3 SGTA SH2B1 SH3BP2 SHC4 SHCBP1 SHISA8 SHKBP1 SHMT2 SIAH1 SIGMAR1 SIM2 SIRAL2 SIRT5 SIRT6 SIRT7 SIX3 SKA1 SKA3 SKP2 SLC15A1 SLC16A13 SLC16A8 SLC17A9 SLC1A5 SLC23A3 SLC25A1 SLC25A13 SLC25A19 SLC25A27 SLC25A33 SLC25A37 SLC25A39 SLC25A4 SLC25A43 SLC27A6 SLC29A2 SLC2A1 SLC2A11 SLC35A2 SLC35H1 SLC37A4 SLC39A13 SLC39A5 SLC3A2 SLC41A3 SLC4A11 SLC4A2 SLC4A3 SLC5A12 SLC5A6 SLC6A11 SLC6A15 SLC6A2 SLC6A8 SLC75A1 SLC7A1 SLC7A5 SLC7A6OS SLCO1A2 SLCO4A1 SLFN13 SLTM SLU7 SMAP1 SMARCA4 SMC1B SMC2 SMC4 SMG5 SMNDC1 SMOX SMPD4 SMS SMTN SNAPC4 SNRNP70 SNRPA SNRPA1 SNRPB SNTB1 SOHLH1 SOX10 SP140L SP8 SPAG5 SPC24 SPDYC SPINDOC SPIRE2 SPNS1 SPSB3 SPTBN2 SQLE SRD5A1 SREBF2 SRP54 SRRT SS18L1 SSRP1 STARD3 STIL STIP1 STK11 STK11IP STK25 STK31 STK32C STMN1 STOML2 STPG4 STRN4 STX10 STX16 STX1A STXBP1 SULT4A1 SUN1 SUPT5H SUPT7L SUPV3L1 SUV39H1 TACC3 TAF11 TAF1C TAF4 TAF4B TAF5 TAF6L TALDO1 TARBP1 TARBP2 TARS1 TBC1D7 TBC1D9B TBP TBX19 TCERG1 TCF15 TCF25 TCF3 TCF7L2 TCOF1 TCP1 TDG TDRD12 TEAD3 TEAD4 TEC TEDC1 TEDC2 TELO2 TENT4A TERT TESK1 TFAP4 TFDP1 THAP8 THOC3 THOC6 THOP1 TIAL1 TICRR TIGD1 TIGD7 TIMELESS TIMM44 TIMM50 TJAP1 TK1 TKT TLX3 TM6SF2 TMCC2 TMCO6 TMEFF1 TMEM11 TMEM132A TMEM161A TMEM186 TMEM187 TMEM198 TMEM201 TMEM65 TMEM86B TMEM89 TMEM97 TMPRSS5 TMPRSS9 TMUB2 TNFRSF25 TNIP2 TNK2 TNPO2 TOMM40 TOP1MT TOP2A TOP3B TOPBP1 TP53I13 TP53TG3D TPCN2 TPD52L2 TPI1 TPRA1 TPX2 TRAF2 TRAF4 TRAIP TRAP1 TRAPPC14 TREX2 TRIB3 TRIM11 TRIM28 TRIM43 TRIM65 TRIP13 TRIT1 TRMT1 TRMT11 TRMT2A TRMT6 TRMT61A TRMU TROAP TRPM2 TRPV3 TSEN34 TSEN54 TSFM TSKS TSNARE1 TSPYL5 TSSK3 TTC32 TTF1 TTF2 TTK TTLL2 TTLL4 TUBA1C TUBGCP6 TUT1 TUT4 TYK2 TYMS U2AF1 UAP1L1 UBAP2 UBE2C UBE2E3 UBE2M UBE2Q1 UBE2S UBE2T UBE2V1 UCHL5 UCKL1 UGT8 UIMC1 ULBP1 ULBP2 ULBP3 ULK1 UMODL1 UNG UNKL UPF2 UPF3A UPF3B USP36 USP43 USP6 UTP6 VAC14 VAX2 VCX VEGFA VPS33B VPS4A VRK1 VWDE WDHD1 WDR12 WDR27 WDR4 WDR45 WDR5 WDR55 WDR59 WDR62 WDR72 WDR74 WDR77 WDR90 WIPI2 WNT6 WRAP53 WRNIP1 WSB1 WWP2 XPNPEP1 XPO5 XPO6 XPOT XRCC2 XRCC3 YARS1 YBX1 YBX2 YDJC YEATS2 YIF1B YJEFN3 YJU2B YKT6 YRDC ZAR1L ZBTB17 ZBTB48 ZC3H12B ZC3H15 ZC3H18 ZC3H8 ZDHHC23 ZDHHC8 ZFAND2A ZFAND2B ZFPL1 ZFYVE27 ZGPAT ZIC1 ZMIZ2 ZMYND19 ZNF133 ZNF135 ZNF202 ZNF205 ZNF22 ZNF232 ZNF251 ZNF274 ZNF276 ZNF280A ZNF300 ZNF335 ZNF343 ZNF354B ZNF367 ZNF471 ZNF492 ZNF502 ZNF511 ZNF513 ZNF530 ZNF556 ZNF560 ZNF57 ZNF572 ZNF598 ZNF600 ZNF639 ZNF653 ZNF667 ZNF679 ZNF692 ZNF695 ZNF711 ZNF726 ZNF74 ZNF75A ZNF768 ZNF77 ZNF787 ZNF789 ZNF830 ZNF879 ZPR1 ZRANB2 ZWILCH ZWINT ZXDC

Column: NIHMS1757901-supplement-2.xlsx-SNVs_indels-gene_id
Caption: assessed gene-level associations between expression and nearby somatic SV breakpoints across the POG570 cohort (**Table S1**)
Genes (99): ACTB ACTL6A ACTL6B AKT1 AKT2 AKT3 APC ARID1A ARID1B ARID2 ATM AXIN1 BCL11A BCL11B BCL6 BCL6B BRAF BRD7 BRD9 CCND1 CCNE1 CDK4 CDKN1A CDKN2A CREBBP CTNNB1 CUL3 DPF1 DPF2 DPF3 EGFR EHMT1 EHMT2 EP300 ERBB2 ERBB3 ERBB4 EZH1 EZH2 FBXW7 FGFR1 FGFR2 FGFR3 FGFR4 FH HRAS IDH1 IDH2 KAT2A KAT2B KDM1A KDM1B KDM4B KDM5A KDM5B KDM5C KDM6A KDM6B KEAP1 KIT KRAS MDM2 MET MTOR MYB MYC MYCN NCOR1 NF1 NF2 NFE2L2 NRAS NSD1 PBRM1 PHF10 PIK3CA PIK3R1 PTEN RB1 SAV1 SETD2 SIRT1 SMARCA2 SMARCA4 SMARCB1 SMARCC2 SMARCD1 SMARCD2 SMARCD3 SMARCE1 SMYD4 SRCAP STK11 TERT TP53 TSC1 TSC2 VHL WWC1

Column: NIHMS1757901-supplement-2.xlsx-oncogenic-TS_pathway_SVs-gene; NIHMS1757901-supplement-2.xlsx-oncogenic-TS_pathway_SVs-gene_symbol
Caption: assessed gene-level associations between expression and nearby somatic SV breakpoints across the POG570 cohort (**Table S1**)
Genes (12): CCND1 CCNE1 CDK4 CDKN2A ERBB2 KRAS MDM2 MYC MYCN PTEN STK11 TERT

Column: NIHMS1757901-supplement-2.xlsx-G-protein_receptor_signal_SVs-gene; NIHMS1757901-supplement-2.xlsx-G-protein_receptor_signal_SVs-gene_symbol
Caption: assessed gene-level associations between expression and nearby somatic SV breakpoints across the POG570 cohort (**Table S1**)
Genes (38): BRS3 FZD9 GABRA6 GNRH2 GPR149 GPR152 GPR55 INS NTSR1 OPRL1 OR10K1 OR10R2 OR13C4 OR13F1 OR1E2 OR1M1 OR2A12 OR2AP1 OR4D6 OR56A3 OR5B21 OR5K1 OR6C3 OR6C6 OR6C68 OR6C75 OR7A10 OR7G2 OR9I1 OR9K2 OR9Q2 PDC PLEKHG2 PNOC PRKACB RXFP3 SAG TRHR
